Gene lists read by software from the paper's tables and supplementary files (Rummagene). Names were converted to human gene symbols, whatever the organism studied; row order is not kept.

Genes (13): ARPC2 NAPA CLTCL1 CDC42 ACTN1 AP2B1 PAK2 SYT1 MYL12B WASF1 ACTR3 SRC RAB3A
Column: ao4c04712.nxml-Table_1-gene_symbol

Genes (23): PRAG1 MTCL1 MARCKS DNAH3 AKAP13 STMN1 PABPC1L2A TTC7B PHF8 RAB11FIP4 TACC1 ZFPM1 VRK3 STMN2 PGD TUBB8 EIF5A2 VPS13B CRMP1 RABGAP1 AHCYL2 GNB4 TMED10
Column: ao4c04712_si_001.pdf-0-Gene

Genes (22): NF1 WDR19 EIF1AX CTAG1A ACTBL2 CYRIA HMGCS1 XPNPEP1 SYNM LRP2 DDX39B CCDC8 KHDRBS1 DDX47 UACA NUDT3 RPL35A PRPS1L1 EFTUD2 TAF1C RUFY2 ALDOB
Column: ao4c04712_si_001.pdf-1-Gene

Genes (21): NUP93 SYT1 PABPC4 MIDEAS PSMC2 MSH2 MAX BTF3L4 OGA FHAD1 ZCCHC8 KAT14 ACTR3 COPS8 DCAF7 ZNF302 ARHGAP5 ZNF395 FBLN1 LRP5 KTN1
Column: ao4c04712_si_001.pdf-2-Gene

Genes (28): HMGN3 FTL ARMC3 DAD1 GAPDHS PNMT SASH1 ZNF136 UBE2O FIP1L1 MTDH CYC1 PHPT1 AMOTL1 SDK2 LRRC36 SF3A3 HDAC6 BCOR TOMM70 PMVK TNIP1 TMEM43 TPM4 TRIP12 TACC2 ZSCAN5A PPA1
Column: ao4c04712_si_001.pdf-3-Gene

Genes (24): RSPH6A PAFAH1B2 GPS1 TOR1AIP1 STK10 DSE AHI1 PDP1 SLFN11 RNF20 FABP7 ABCA8 MAPK8 RPL9 UGGT1 TRAF7 CRABP1 TUBA3E TBCA GPHN RCN3 EIF3M DAPK1 DDIAS
Column: ao4c04712_si_001.pdf-4-Gene

Genes (28): CTBP2 RPL12 KGD4 CACNA1I SRC DLC1 YWHAG MARCHF7 PFKM DUSP3 ZNF565 DYNLL1 MYL12B RBBP4 ZSCAN9 NAPA DYNLL2 LRRK2 RAB5C SBSN YWHAH LRRC37B KIF20B DZANK1 ARHGAP21 POLRMT PDE6B POLE
Column: ao4c04712_si_001.pdf-5-Gene

Genes (15): CROCC ATP5PB ABRAXAS1 SAXO6 PAK2 PKLR BRAF PRRC2C PXN WASF1 SCN4A SNAPC3 PKP4 HEATR4 ASAH1
Column: ao4c04712_si_001.pdf-6-Gene

Genes (17): PSMD10 ZNF594 FSCN1 CCDC40 STK11 CEP76 TCF25 LSS PRKDC GOLGA6L2 SFXN3 FADS1 CLU ACSBG2 BOLA2 PFKFB3 HNRNPC
Column: ao4c04712_si_001.pdf-7-Gene

Genes (24): CPT2 ZNF836 PFDN4 RBBP7 EEF1A1 IDH3A SLC12A4 RAB3A HSPBP1 CLTCL1 LHX6 LRRIQ1 TIAM2 DYNLRB2 ZNF766 RAB8B NPLOC4 GSK3A TONSL CDC42 GABRA6 GGH SMARCC1 GOPC
Column: ao4c04712_si_001.pdf-8-Gene

Genes (16): EIF4A2 ANAPC1 PLIN3 NDUFS2 PTPN11 HSD17B2 TTC3 ARPC2 EIF5 SCAPER CPNE1 C1QBP XAF1 PTN TLE3 TUBB2B
Column: ao4c04712_si_001.pdf-11-Gene

Genes (22): AP2B1 NOP58 ACTN1 LCP1 VPS4A COL14A1 MYO1F PXK EEA1 ELAVL4 PPFIA4 USP8 ZNF677 IQCH NLRP2 KRT75 KCNJ16 EXD3 COPB2 DNAH5 SMARCD1 MTMR10
Column: ao4c04712_si_001.pdf-12-Gene

Genes (20): MTA1 SH3BP4 ZNF324B RAB7B SPHK2 CEND1 NAALADL1 RPSA CSDE1 CAPS2 AP3B2 PSMD1 TNXB DHX15 SRP72 MYL6 RRAGB EPS8L2 IK DEK
Column: ao4c04712_si_001.pdf-13-Gene

Genes (27): COA6 MARCKSL1 BAZ2A VILL YWHAZ GIT2 PRCP TSHZ1 SREBF1 HPCAL1 PGK2 BDH2 ICE1 TPM2 RAP1GAP2 RAB5B CMAS MLH3 CRACR2B PDE2A NOTCH3 LTN1 SLK DBI ALDH3A2 SUB1 GTF3C4
Column: ao4c04712_si_001.pdf-14-Gene

Genes (27): TUBG1 TUT1 PLEKHA7 DLST PKM TRIM11 ASH2L TXN ZNF300 ANKRD6 ITGB4 TRAK2 FGD5 OSTC CPT1A EPHA10 ARHGEF11 SGTA SYNCRIP GGT7 OXSR1 SRP14 AP1M1 RPL23A EDIL3 CACNB3 RAB11B
Column: ao4c04712_si_001.pdf-15-Gene

Genes (24): ZNF726 TUT7 NBPF1 RAB1B HOOK3 RPS11 FAU MYEF2 BRCA2 CACNA2D3 CANX ILF3 BASP1 MAPK1 ALDH9A1 PHB1 TPI1 ETFB EBF4 C11orf58 ANKRD2 DNAH7 TANK BUB3
Column: ao4c04712_si_001.pdf-16-Gene

Genes (19): THAP9 COPS6 TUBA3D DLG4 CAMKV GOLGA2 CSNK2A3 PGM3 XRN1 CEP131 TRPM2 RAC1 PIGT ZNF624 FARSB CHN1 JPT1 CPAP PEBP1
Column: ao4c04712_si_001.pdf-17-Gene

Genes (17): TCEAL3 TIA1 BAG6 LAMTOR1 DMD WASHC1 PSMA3 UBR7 CCDC144A CYP4F12 CHAF1A CKAP4 TMEM260 DCTN1 TBCB VPS29 IPO5
Column: ao4c04712_si_001.pdf-18-Gene

Genes (28): CNOT1 ZNF45 TXNDC5 RYR2 NES UBR1 SAFB RECQL5 RPL18A DIS3L TRPV5 CMBL MARK3 NIPSNAP1 FRMD4B RCC2 MON2 DDX60 SLC25A1 HAPLN2 RPN2 SIPA1L3 BCR PRR15L FANCA MYO19 CAPN5 TNRC6A
Column: ao4c04712_si_001.pdf-19-Gene

Genes (20): SMG1 HMCN2 RPS6 HARS1 RPS6KA2 HUWE1 MRPL24 THOC2 ADRM1 VAPA NDUFB11 MTHFD1 CCS KDM4A MYO1E IBTK TRAF3IP3 CLASP2 PDHA1 LZTS1
Column: ao4c04712_si_001.pdf-20-Gene

Genes (23): FAF2 FERMT2 PFKL PCDHGA9 HACL2 CEP95 PRKACB GMFB ANK3 RUVBL2 KRT76 TMPO KDM1B USH2A MAPK7 PFDN1 EFHD2 ZNF141 HSPA6 ATOX1 COX5B TTBK2 PMFBP1
Column: ao4c04712_si_001.pdf-21-Gene

Genes (20): IQGAP1 EPHA4 H1-10 CAPZB SKIC3 BBS9 NLRP7 FARSA CTNNA1 WDR7 PARK7 PAXIP1 UBXN6 C4orf50 CDK5RAP2 ANKHD1 SLITRK3 ANKRD44 ASPSCR1 PPFIA3
Column: ao4c04712_si_001.pdf-22-Gene

Genes (24): H3C15 IRF7 RALB FHL2 SIL1 NEBL ARHGEF1 CAMK2G MARK1 CDR2 PSMD13 MARVELD3 PNPLA8 KIAA0825 ANKIB1 SVEP1 RABGAP1L CCDC136 ETFA TBC1D1 LPCAT1 PACS1 SFXN1 PTPN23
Column: ao4c04712_si_001.pdf-23-Gene

Genes (27): SH3GL2 SCAP KLC4 VAT1 TALDO1 ECPAS CALU PPP1R7 VTI1B CFH TERF2IP MCF2L RNF40 GNAT3 LTBP4 HCFC1 FASN ERMARD MCM6 TAGAP CAND1 CEP164 SLF1 C2 HOXC10 BUB1B GLB1
Column: ao4c04712_si_001.pdf-24-Gene

Genes (20): PCNT CRIP2 DGKZ SCAMP1 PLD2 PRKACA RBMX MXRA5 EIF3A RPS6KA5 SAPCD1 DOCK6 LYST FGD4 RAB3D PYGM CPLANE1 PCDH1 LDHA CHP1
Column: ao4c04712_si_001.pdf-25-Gene

Genes (29): ERO1A RDH11 ADGRD2 ATP1A1 POLD3 SUCLG1 GORASP2 NKPD1 ANKLE2 PHLDB3 NDUFA9 MYO1B DIP2B VDAC1 DGKD ATP2A2 CUL2 QSOX2 ACTR3B TARS1 ARID1B KIF1C ARHGEF7 MDH2 PDHB CADPS EMC3 YARS1 TFG
Column: ao4c04712_si_001.pdf-26-Gene

Genes (22): STXBP3 KIAA0513 FTH1 EWSR1 ADA2 TUBB4A GNAZ RTEL1 SAG SSC5D DNAH17 REV3L INPP4B SSX7 BCLAF1 UBXN11 DNPEP HDAC7 DPYSL5 PSMD2 HLX RPL36A
Column: ao4c04712_si_001.pdf-27-Gene

Genes (26): FAM13B RPL5 MARK4 MSH6 TRPC5 MYO3A AHCYL1 BICRA MTOR HNRNPH2 VSX2 MGAT4C KIAA1217 PCNX4 VWDE OSBPL8 ATP6V1H RPL7 LANCL2 ARCN1 NUMA1 LZTFL1 ITGB5 RRM2 CALR THRA
Column: ao4c04712_si_001.pdf-28-Gene

Genes (25): ANKRD36C TRIM28 CDH2 RPL32 SPEN HADHA NAGK WDFY3 DOP1B RGS3 FGFBP3 SH3BGRL3 NSD1 PRRC2B COCH PRKCSH H3-3B AGAP1 ITGA7 PLPPR3 TCEAL4 CUL4A RAB5A TNKS OBSCN
Column: ao4c04712_si_001.pdf-29-Gene

Genes (25): DHX40 RGPD3 SNX6 ACACB SYNE1 R3HDM2 POU2F3 FGD1 EFNB1 ARHGAP8 ACTR2 DHX36 ITCH NUCB2 CYFIP2 DPYSL2 NUDC GLUD1 DNAJB1 LDHAL6A EXOC6B SCAF4 ACOX3 VBP1 ACTL6A
Column: ao4c04712_si_001.pdf-30-Gene

Genes (27): UBE2L3 CAMK2A MCM10 VPS13A VCL SPEF2 PPP1R12C CNP TRPM6 ADGRB1 TRRAP PDIA3 TCOF1 TCF20 DNAH8 PRKCZ ELOB XRCC6 P4HTM CASZ1 NEK4 TAOK2 ANK2 G3BP2 USP31 GLUD2 PASK
Column: ao4c04712_si_001.pdf-31-Gene

Genes (25): SNRPE STAU2 NUP205 CARTPT ZNF620 NXF1 DES DNAJC10 CLCA4 PIKFYVE PSMA5 KRT7 CUL4B GANAB VPS16 CTCF TMCC2 TOM1L2 SOD2 MCM5 DDX6 UBE3B ESD ALDH2 GNB3
Column: ao4c04712_si_001.pdf-32-Gene

Genes (29): RANBP2 PTPA PIP5K1A KRT8 RPL36AL DDX46 CCDC6 H2BC5 MUC20 ARHGAP1 SRM RAB18 TASOR2 CDC42BPA DNAJC13 PLOD3 CYCS PLA2G6 PANK2 CHD8 PCDHB3 PANK4 NUAK1 HIP1R CDC45 PTBP3 DRG1 ST6GAL1 FAT3
Column: ao4c04712_si_001.pdf-33-Gene

Genes (19): RIPOR1 SKIC2 MMS22L RAPGEF3 ATP6V0A1 PPP3CA DHX32 SMARCE1 NLRC5 CYRIB EIF2S1 POLQ ATP6V1D RPL10A HSPD1 ATP11C ZNF208 PEG3 VIRMA
Column: ao4c04712_si_001.pdf-34-Gene

Genes (21): DYNC1LI1 ACLY VWA5A BAZ1B GAMT TSC1 NUCB1 RPS29 DDX19B RNF213 EEF1B2 ACP1 TOP2B CLASP1 DOCK4 GLDC VTA1 ATP1A3 SLC3A2 ZNF273 ZIM2
Column: ao4c04712_si_001.pdf-35-Gene

Genes (17): TNRC18 TCEAL2 NME4 MAPRE2 DLG2 MYH9 GFM1 SBF1 MAP3K4 ATP2B1 GDI1 SH3BP5 CLIC6 GOLGA4 DNM1 ME2 RPS19
Column: ao4c04712_si_001.pdf-36-Gene

Genes (22): MGAT5B PRXL2A EML1 RBM25 ZFPM2 CEP350 LRRC9 NSUN2 LOXHD1 ZGRF1 ZFYVE19 POLD1 SFMBT1 PABPC1L PLD3 RPS6KA1 ZNF646 ABCA13 CAMK2D ZBTB48 BLOC1S2 RNPS1
Column: ao4c04712_si_001.pdf-37-Gene

Genes (23): TNPO1 ANP32A RPL28 USP32 CCDC25 MPST DDX5 UBE3A TTLL4 NFASC CCDC74B HSPA9 PSMD9 CENPF SNRNP70 SSH1 RPS4Y1 NANS PFDN6 MIA3 ACO2 XPO5 ANK1
Column: ao4c04712_si_001.pdf-38-Gene

Genes (24): PCSK5 ISOC1 MICAL2 CPAMD8 SCAMP3 FLNC EZR FDFT1 IMPDH2 SETDB1 KANSL1L CUL3 KRT10 TYK2 ALDH1L1 RBSN VCAN TRIM2 DNAH1 RNPEP ATAD2B RBM6 DDAH2 EDC3
Column: ao4c04712_si_001.pdf-39-Gene

Genes (30): PCYT2 HPRT1 THAP6 MAPK10 ATPAF2 ZNF701 KIAA1549L MVD EDC4 PANK3 TMEM131 GMPS BLTP3B ASTN1 POTEJ PPIB PRDM2 GNAI2 NCOR1 GATM NELFE NRP2 ATP5PD ECE1 PSMD11 EYS CEP112 CCDC39 TPM3 NME2
Column: ao4c04712_si_001.pdf-40-Gene

Genes (9): ZNF737 RFC1 PRPF6 PFN1 ATXN2 CALD1 SCN9A PLCH2 CDK3
Column: ao4c04712_si_001.pdf-41-Gene

Genes (27): MDC1 BAX CIT CEP290 ASCC3 COTL1 SH2B1 PLCG1 UQCRC1 LUC7L PC PFN2 PSMB2 WDR90 DNAJA3 RTCB FSD1 SF3B3 DTNA UQCRB ERCC2 KLHL3 FUBP3 PTPRD DPYSL4 CHFR RGPD8
Column: ao4c04712_si_001.pdf-42-Gene

Genes (20): SCRN1 SLC1A3 FLAD1 PDS5A ARHGEF28 TLK2 KDM6B NAP1L1 PRAME PTK2 PDK2 RNASET2 COPS2 PSME3 LAMC1 CHLSN JMJD1C RBM12 LYPLA2 NAGLU
Column: ao4c04712_si_001.pdf-43-Gene

Genes (19): HSPH1 HTATSF1 FTO FPGS PDSS2 PTK2B UGDH ZNF595 CNOT3 PTGFRN NUDT5 XIRP2 SMG9 ADGRV1 CDH8 IGSF3 AHCY KRT24 CALML3
Column: ao4c04712_si_001.pdf-44-Gene

Genes (17): FBXL13 HEATR1 ANKMY1 BPI NBEAL1 DENND5A CD47 ATAD2 RASGRF2 RFX5 HPGD LDHB BLTP1 SMARCA4 ASPH ZC3H12D IGF2BP2
Column: ao4c04712_si_001.pdf-45-Gene

Genes (23): ICA1 TAPT1 ELP2 DCTPP1 CYP2A13 FER1L5 NOD1 GABRB1 PRPS1 RAB3GAP2 ABCF1 PIEZO2 RYR3 RPL7A ATP4A DBNL RPL6 RPS13 MYO1C PCDHB6 DARS1 GEMIN4 NNT
Column: ao4c04712_si_001.pdf-46-Gene

Genes (27): MSN NCDN SREK1 LDHC GRB2 PAK1 HID1 YBX2 GOLM1 PICALM RHOA SRRM2 PTBP2 KIF27 FABP5 PLXNC1 NBEAL2 SAMD9L TFRC RERE GPSM2 GPSM1 GLRX5 SPTA1 PHLDB2 CPS1 SNX12
Column: ao4c04712_si_001.pdf-47-Gene

Genes (27): SEC22B RABEP2 NOL8 CARS1 SHTN1 RPS12 KLHL14 ACTN4 RDX KMT2D GOLGA5 ZNF629 TUBGCP3 HADH GNAT2 WDR81 TKT EIF2S3 TTYH3 ZNF469 SMC2 DENND2A VDAC2 PRKCI TTC9 OLA1 SP140
Column: ao4c04712_si_001.pdf-48-Gene

Genes (24): IFT81 GTF2I ZNF292 MAOB FAM186B EIF3L ZFYVE16 TRMT11 ARPC3 ATIC ESYT3 CFAP58 ARL3 HSPA4 STRBP METTL25 CCT4 HBS1L RPS28 IDH2 DNAJB11 FLOT1 KRAS CLEC4M
Column: ao4c04712_si_001.pdf-49-Gene

Genes (26): KIF21A SNX14 DUOX1 IREB2 CMPK1 LRPPRC FLT1 LPIN1 ZNF490 KCNT1 ZNF224 ATP5PF COL6A3 PITHD1 SEPHS1 BAIAP2 SSBP1 TIAL1 VPS53 STX1B PSMA8 KPNA1 MYCBPAP ARHGAP30 MAP9 NAV2
Column: ao4c04712_si_001.pdf-50-Gene

Genes (29): COPE RSBN1L RPL23 EPB41L1 ANXA6 UBA6 GRAMD2B PSIP1 AIFM1 ETHE1 RPS20 CLEC5A MYH11 ADD1 TLN1 ASMTL ERP29 NAA25 EML5 WDR87 PRPF19 DDRGK1 MTMR3 RB1CC1 UPF1 CYB5R3 ZNF732 FH PCMT1
Column: ao4c04712_si_001.pdf-51-Gene

Genes (19): FMN1 ROCK2 ARMCX4 DHX35 SYTL2 CACNB4 HIVEP1 PRKAR1A COL4A3 TRIM3 GARRE1 U2AF2 SPTBN5 EFHB PCBP2 ACSM5 AK3 TBCC CLIP2
Column: ao4c04712_si_001.pdf-52-Gene

Genes (25): SUPT20H PAICS CKMT1A TSPAN7 LIFR PSMB5 CCDC57 CAMK2B ACOT7 PCF11 SH3GLB1 VPS50 RIPOR2 MAP1S RPL30 CORO1B TIPRL LMAN2 PHF19 ARHGEF6 THOP1 ACOX1 TUBB2A GOLGA8Q PLEKHH1
Column: ao4c04712_si_001.pdf-53-Gene

Genes (27): MGA UBE4B PLXNB2 SUPT5H NOVA2 MATR3 ANKRD35 HMGN4 NT5DC2 RAD23B ACTA1 SNRPD3 BRWD1 NSF CAMKK1 LMNB1 DDX1 ASH1L YAP1 DHX38 MAP2K3 PALLD UQCRQ COBLL1 HINT2 PFDN2 ZNF804B
Column: ao4c04712_si_001.pdf-54-Gene

Genes (26): RAB2B SKP1 RAB7A RAI14 LIN7A ZNF816 NPC2 NMT1 CACNA2D1 KSR1 IRAG1 ADAMTS13 KLC1 MAP4K3 SARM1 ATAD1 SPTB KIF20A PGM2L1 WDR82 PPAT ARHGAP10 PSMB1 AKR1B1 TNIK EDRF1
Column: ao4c04712_si_001.pdf-55-Gene

Genes (18): SOD1 STRADA ILF2 WNK2 UFL1 LRRFIP2 TOP1 DRC8 ZFHX3 NONO RRM1 CIAO2B KIDINS220 NAPG AHSA1 ARHGEF2 DDX17 RPL19
Column: ao4c04712_si_001.pdf-56-Gene

Genes (30): PABPC3 CRNKL1 TBC1D9 IGHMBP2 ASXL3 SUN2 AGO2 SNX5 CPSF6 NAV1 FSIP1 MCM4 CHL1 RFC3 RNH1 SEC31A STXBP2 SMYD1 AKAP10 CNPY2 ABCC12 INTS6 ACAT2 DNMT1 ZNF267 PPP2R2C TG RHOC FGD6 KDM5C
Column: ao4c04712_si_001.pdf-57-Gene

Genes (24): MAPK3 MMS19 SMC1A RPA2 NTM CHORDC1 ASTE1 DPP3 EXOC4 PRKAG1 GLRX3 TTC12 CTSB CRKL DYNC1I2 CLIC4 DSG1 CAD BANF1 EHBP1 MAP2K6 SPNS1 AHCTF1 RPA1
Column: ao4c04712_si_001.pdf-58-Gene

Genes (21): FIBP AP2A1 CGN KDM5A PALM MCM3AP RPS23 IL4R HDLBP ZNF92 RAD54B ARHGAP28 EPN1 GSDME SMPD4 RPL17 RPS16 TRPC1 RPGR DNAJC8 PRPH
Column: ao4c04712_si_001.pdf-59-Gene

Genes (22): BEGAIN FLII STAG2 EIF3D HNRNPA3 PRDX2 H3C1 ARHGAP23 FAM13A CARD9 RPLP2 IGFBP2 ERBB2 TUT4 APMAP POLG RFX2 CCDC17 DUT EVI5L AGBL2 GNB2
Column: ao4c04712_si_001.pdf-60-Gene

Genes (23): ZNF691 SF3B2 MMUT CAPZA2 MLH1 GRIN2A ERFE HMGB1 TMX1 PYM1 ASCC2 CD81 TAF2 NEK1 RPS3 EPB41L2 USP5 MRPL28 TOR2A LILRA4 DDX60L CCDC7 WASHC5
Column: ao4c04712_si_001.pdf-61-Gene

Genes (23): LSM2 TNPO2 MANF SLC25A31 MAP3K10 BMP1 ZNF830 AP1G1 TUBA1C RYR1 ZSCAN30 TF RUFY3 GNAQ VPS13C MDH1 DNAH14 BLVRA CACNB2 GLOD4 TEX2 ZC3H7A GNAL
Column: ao4c04712_si_001.pdf-62-Gene

Genes (15): IL1RAP HINT1 KCNQ2 LCORL ALDOC SCN3A ARID1A NSFL1C GNA11 RALGAPB ECSIT ALDH5A1 SIPA1L1 MTHFD1L CNTROB
Column: ao4c04712_si_001.pdf-63-Gene

Genes (23): UCHL1 AKAP6 HSPB1 MTCL3 HACD3 APAF1 NUP98 TMEM131L QPRT H3-4 SRSF3 DLD NXN PRC1 MYL6B NDRG4 RABGEF1 APEH RPL18 TTC21A KMT2A TUBA4A HDGF
Column: ao4c04712_si_001.pdf-64-Gene

Genes (27): DENND4A HIBCH CRACDL SUGT1 TLE4 PSMA7 STRN4 HNRNPLL RHOT1 ZSCAN5B SH3TC1 NT5C2 ATG2A MCAT MAP7D1 LSM14B FAM184A RNF214 MAP3K13 ARAP2 CASP8AP2 PSME1 GPR107 ALDH7A1 AMER3 ELOC OTOGL
Column: ao4c04712_si_001.pdf-65-Gene

Genes (16): CNPY3 HNRNPA1L2 DOK3 PEG10 CNOT12 SORBS1 RTN4 TMEM169 NAP1L4 RIDA EXOSC10 CREBRF NDUFS1 DNAI1 TXNRD1 CLOCK
Column: ao4c04712_si_001.pdf-66-Gene

Genes (27): WDR44 EXD2 SEPTIN7 DNM2 MUC12 THOC5 PNKP MET CA4 VWF CHMP5 UBE2V1 FBXO15 AK5 GTPBP1 HSPA2 EIF4A3 RTTN CCT5 TEX14 DRC4 CCT8 KRT36 LONP2 ZC3H4 PLAA TPT1
Column: ao4c04712_si_001.pdf-67-Gene

Genes (20): PGM1 PRRC1 SPECC1L CNTRL KRT79 CSPG4 LETM1 ALDOA KRT6C PREX2 INTS11 RFX3 ARPC1A NVL MAN2B1 ATR DCDC1 KIF1A PSMB6 DPF2
Column: ao4c04712_si_001.pdf-68-Gene

Genes (19): DYNC2I1 PSMA2 ZNF420 RNF169 LOC102723475 FDPS RALA COL4A5 FRMD4A CHID1 TJP1 H1-3 RASA1 NRXN1 PKN3 TRAK1 KLC3 RAC3 KIF3B
Column: ao4c04712_si_001.pdf-69-Gene

Genes (20): NBAS MYO10 CENPE USP24 CDC42EP3 PLS3 MACF1 EPS8 RAB4B PAFAH1B3 MIF ECT2 ANKRD11 EIF4H CEP192 VPS13D ISLR2 MAP3K15 GAA PCCA
Column: ao4c04712_si_001.pdf-70-Gene

Genes (25): PTBP1 EIF5A SPAG9 ABHD10 CDH16 PYGB TCEAL5 ARAP1 CCT3 RPL15 STOML2 EEF2 ATP1B1 C12orf57 PIBF1 SEC24C LARGE2 ATP11A TP53BP1 ZNF644 TRIM56 GDI2 HSPE1 GSK3B MYCBP2
Column: ao4c04712_si_001.pdf-71-Gene

Genes (22): KIAA0408 KIF26B HEATR6 SEPTIN9 OAT POLI RAPGEF1 ZFC3H1 PREPL PARP4 GIPC1 NDUFS3 WDFY4 SYNJ1 HMGN2 ZNF888 WARS1 ALB TSC2 PPP2R5C SPTAN1 DCUN1D2
Column: ao4c04712_si_001.pdf-72-Gene

Genes (23): BIRC6 SEC16B KIF5C CELF1 CCDC150 CSTB OTUB1 OAS1 ACTN3 OBSL1 ANKRD36B RHOB FNIP1 MAPKBP1 SRP68 RETREG2 MAST4 HP1BP3 AXDND1 ENGASE CTPS1 SLIT2 GFAP
Column: ao4c04712_si_001.pdf-73-Gene

Genes (25): LIG3 CDC7 ECI1 STIP1 NUDT10 ST13 HECTD1 RAB6A PLB1 SERPINH1 KIAA0586 SNX1 NAE1 ELMO1 DYM AKR7A2 ZNF721 DCUN1D5 GRM8 FBXO11 PTPRB UBE2M CACNB1 GANC FAHD2B
Column: ao4c04712_si_001.pdf-74-Gene

Genes (20): JAKMIP1 HYDIN MYOM1 CCT7 SMARCB1 ERAP2 DNM1L ADAMTS20 POLR2B DAXX ARL10 ZNF274 PSMC4 GTF3C1 MAT2A TERB1 VPS45 HNRNPL ERCC5 SLTM
Column: ao4c04712_si_001.pdf-75-Gene

Genes (22): ZNF559 PIK3CB GNAI1 COMMD9 KLC2 SLC16A7 CFAP47 NEDD9 PATJ CCDC50 TRIOBP TIMM50 PUS7L GLG1 PPP6R3 RAB3B EEF1AKMT1 LARP1 CEP162 TXNL1 IST1 HGS
Column: ao4c04712_si_001.pdf-76-Gene

Genes (25): PSMD14 RLBP1 COX15 PPP1CC TLN2 PPP1CA ODF2 FGGY SPAG5 TCIRG1 MIB2 DDX41 PSMA6 PSMD3 ALDH6A1 DHX8 ASXL1 SMS GNPDA1 PPP1CB PDAP1 NIT2 TAMM41 AIMP1 GCNT3
Column: ao4c04712_si_001.pdf-77-Gene

Genes (17): HEBP2 KCTD10 HNRNPA1 KIF2A RARS1 CASK VIM GRAMD1A SORD CCDC171 H1-2 PIEZO1 SCARB2 ZC3H13 ADD2 KYAT3 IDI1
Column: ao4c04712_si_001.pdf-78-Gene

Genes (17): UQCRC2 KIF6 CPNE3 NOMO3 EIF6 KIAA1614 SLC25A11 TNS1 PGRMC1 ZNF169 OCIAD1 GOT2 ERC2 TTYH1 MYH10 ELAVL2 PHB2
Column: ao4c04712_si_001.pdf-79-Gene

Genes (23): GALK1 ATP1A2 PCLO PRMT5 CNOT7 OAS2 MYO5B SPEG COPS4 SEPTIN6 SYCP2L SUCLA2 INSL5 ZNF599 MID1 ICAM3 LGALS3BP BZW1 PSMA4 ZNF516 TCEA1 PPP2R1B GLE1
Column: ao4c04712_si_001.pdf-93-Gene

Genes (21): NRXN2 PIK3C2B PPP2R5D SEZ6L2 SLCO2B1 CARD14 AUTS2 RPLP1 SPTBN1 CLCN2 SNRPD1 VPS35 SACS SEC24D SLC9A5 SRSF5 RECQL CFL2 RPL13 CDC37 FERRY3
Column: ao4c04712_si_001.pdf-94-Gene

Genes (25): LRRC47 FARP1 INPPL1 PCBP1 KRT4 EFCAB5 RCN2 CEP170 PPIAL4A RAC2 CELSR3 RPS4X MYH14 GRIP2 CCAR1 MYO6 MED17 NDUFS6 GMIP UGP2 WWC2 TCF7 UQCC1 DCTN4 UBR3
Column: ao4c04712_si_001.pdf-95-Gene

Genes (24): GPX4 CKAP5 NUDT3 RAPGEF2 ARPC4 PPME1 ITGAM CBL CAMK4 YTHDC1 A2M MSI1 FXR2 EHD3 PGAM1 RAB43 GABRA5 AKR1A1 SLFN5 UBQLN4 RPL29 SDCBP POR SRSF11
Column: ao4c04712_si_001.pdf-96-Gene

Genes (17): SRP19 PGK1 AKAP9 MPI RET LTA4H ZBTB21 NCOA7 ITIH1 HNRNPU RANGAP1 PSMC5 KTI12 ZNF433 PSMD4 APOB COPG1
Column: ao4c04712_si_001.pdf-97-Gene

Genes (28): ACTR1B PLIN1 MAN2C1 FEN1 NOVA1 HERC4 RUFY1 RFTN1 PLPBP MFN2 PSMD6 DR1 NAPB PPP3CB ZNF536 RPL14 DNAH10 LZTR1 CBX8 GTF2E1 UBR4 ZSCAN20 AGK HMGA2 PGM2 RPL31 ORC3 NEB
Column: ao4c04712_si_001.pdf-98-Gene

Genes (17): LAP3 LLGL1 MLKL SSB RUNX1T1 ZNF93 CS GPHRA CLTC NCAM1 MCM2 RAB15 TBXAS1 TUBB3 VAPB EMC2 TCP1
Column: ao4c04712_si_001.pdf-99-Gene

Genes (14): ARMCX2 HSPA8 PRPSAP1 BKGD HMGB2 MAGI2 GPC1 MPRIP OCRL GAK MADD ZNF675 TUBB4B ZNF850
Column: ao4c04712_si_001.pdf-100-Gene

Genes (14): PSME2 DYNC1H1 GNAO1 MAD1L1 NR0B1 VANGL2 CTNNB1 ZNF611 BLTP2 GNA12 MAP2 ANP32B OXCT1 RPS18
Column: ao4c04712_si_001.pdf-101-Gene

Genes (23): CDH11 WNK1 PRPSAP2 HELZ2 AOC3 DHX9 UBAP2L LUC7L2 SLC25A22 LILRB5 SHANK2 AFDN TMEM35A PPP1R26 ADAMTS2 CUTA PRKCA AK2 CFL1 RAB13 CXADR NARS1 PCDHGB2
Column: ao4c04712_si_001.pdf-102-Gene

Genes (21): GNAI3 FXR1 PPA2 AFTPH SART1 DYNC1LI2 ALYREF SF1 ATM COL17A1 ERCC6L2 TPO CLTA SRGAP2 ZNG1B ADARB1 BZW2 HDHD2 SLC25A4 DHX30 RAB3C
Column: ao4c04712_si_001.pdf-103-Gene

Genes (25): ZC3H15 RAN NEFH RPL11 C2CD5 PAK3 KANK2 BLOC1S6 C10orf90 RHOT2 UNC13D RAB2A ZNF525 AKAP5 SLC38A10 ATP2C1 ABI2 EFCAB6 LIPI VWA3B RAB39B HNRNPAB ACTN2 MAGOHB CIAPIN1
Column: ao4c04712_si_001.pdf-104-Gene

Genes (26): TBCEL RGSL1 SCN2A HSPA1L EIF3I ATP8B1 HNRNPR ATP5F1A HERC2 MCM3 ZNF135 SQOR ATL1 PXDN ATP5F1B NPM1 MACROH2A2 LRP1B GCN1 LMNB2 GDAP1L1 SLC19A1 KIF13B PPFIBP1 CLTB ATP5PO
Column: ao4c04712_si_001.pdf-105-Gene

Genes (22): EIF3K HSP90B1 CUX2 USP48 SETD5 BLMH GAP43 RAP1B ESPN TRIP11 SEPTIN14 HSPA5 FSD1L CCDC88C ZNF266 HAUS1 GNPTAB MOGS SNRPN PRMT1 MAP4K2 PRPS2
Column: ao4c04712_si_001.pdf-106-Gene

Genes (28): UBA1 G6PD G3BP1 IRAK1 ARHGAP26 NASP RABEP1 TRMT10C COPA CEP152 KRT9 HSD17B10 CDC16 RIOK2 LETMD1 YBX1 SYN1 SEC24B TRAP1 FGFR4 SH3TC2 HSPA1A GAD1 F8 SESTD1 HRAS PAXBP1 ZNF189
Column: ao4c04712_si_001.pdf-107-Gene

Genes (18): API5 ATG7 TSTD2 DSG2 NRDE2 BRD7 MTRR PAPOLA PLEKHG1 ACTG2 GCLC GRHPR EIF2AK4 APRT KALRN CLIC1 WDR47 STXBP1
Column: ao4c04712_si_001.pdf-108-Gene

Genes (22): MTPN SSRP1 HNRNPD TTC17 CHMP6 ATP2B3 ANXA7 ARHGEF40 RUVBL1 LSM3 USO1 KRT1 CACNA1A PREP PDCD6IP MYOM2 ENTPD1 ALG13 DAG1 CADPS2 MED13L ABCC11
Column: ao4c04712_si_001.pdf-109-Gene

Genes (21): TAF4B DDI2 PSMC3 DHX57 CLPB SAE1 QRICH1 CCDC110 LMNA FARP2 CEP250 ESPL1 ARHGDIA IQSEC2 SND1 ACTG1 SMC4 SMG6 ALDH1A1 GRIPAP1 NIT1
Column: ao4c04712_si_001.pdf-110-Gene

Genes (20): LRBA DDX51 EMD PARP14 TFIP11 COMMD1 PRDX1 KIFBP ANXA2 MTREX IARS1 LMO7 RPS14 FKBP4 SLMAP POGLUT3 SAGE1 ANKRD36 ABCD4 UBLCP1
Column: ao4c04712_si_001.pdf-111-Gene

Genes (25): PI4K2A CTPS2 SZT2 KPNB1 CDH23 BAP1 SART3 GOLPH3L ITM2C DNAH9 PRR14L SLC6A15 GRIP1 ZNF486 CTNNAL1 SPC24 GPATCH2L MMP15 GSR ATP5MG PTGR2 DAAM1 RACK1 JPH4 GSTM3
Column: ao4c04712_si_001.pdf-112-Gene

Genes (22): VPS33A APEX1 KAT2A RAP2C SNTB1 CDC42BPB GAPDH ZNF350 FASTKD3 ABCB1 STRAP WDR5 HEATR5B MN1 ARHGAP4 RAF1 GFPT1 RICTOR RPS7 CCNE2 SCN1A CORO1C
Column: ao4c04712_si_001.pdf-113-Gene

Genes (24): RPL22 DCLK1 ZC3H18 HNRNPF IFT172 QDPR IFI16 NCKAP5 BICD1 PRODH2 ZNF518B SYNGR3 PEPD NSD3 CENPU IQGAP2 ZNF90 CSRP2 SSH2 TUBB6 ZNF512 EML2 TWF1 CDKN2AIP
Column: ao4c04712_si_001.pdf-114-Gene

Genes (25): FER1L6 ZC3HAV1 PSMA1 CHMP7 CPLX2 RPL24 RBM23 ZNF155 DNAJA2 EPRS1 CCDC178 PMPCB ZNF471 DBF4 PHGDH CHD7 AFF3 FUS POLR3E ACSL4 FANCI KRT14 PSAT1 IMMT HSPA4L
Column: ao4c04712_si_001.pdf-115-Gene

Genes (18): RANBP6 RANBP17 CHD2 KDSR CCDC66 FAM135B RPL3 ZNF160 DMTN SEC14L1 ZNF428 CCDC88A EIF4G1 MYH4 ATP2B2 DNAH2 GART RPS10
Column: ao4c04712_si_001.pdf-116-Gene

Genes (25): AP1B1 FLNA LNPK ATP2A3 PPFIBP2 GNA13 DIAPH1 RGPD5 ANAPC4 CASP3 KMT5B ZNF227 WNK3 RPGRIP1L ISYNA1 RPS2 PPP2R5E DFFA RPS15A ARMC2 PPP5C ELAVL3 RC3H2 FHIP1A GNAS
Column: ao4c04712_si_001.pdf-117-Gene

Genes (23): DNAJC6 HERC1 ADH5 SMTN RBM39 PGRMC2 CSE1L KMT2C CAP1 CIBAR2 H2AZ1 MED12L CNGA1 DENND2B SUGP2 APBB2 PDP2 DNHD1 FXYD6 GLYR1 MYO18B PCM1 INTS10
Column: ao4c04712_si_001.pdf-118-Gene

Genes (15): RPN1 MIS18BP1 BLTP3A ACAP1 CPED1 PAF1 MEPE ANKFY1 DNAJC9 CSNK2A1 SNRPA GCC2 C14orf93 PRDX6 ZFYVE26
Column: ao4c04712_si_001.pdf-119-Gene

Genes (25): MITF GABRB3 NRXN3 TNRC6C RTN3 CCT6B PPIA PPP1R21 PIK3C2A MAP1B ATAT1 USP34 KCTD3 RSF1 ADGRL3 ZNF431 IGF2BP1 HNRNPA0 HOMER1 ALDH4A1 MORC2 RELA ATP13A4 ADO DOCK10
Column: ao4c04712_si_001.pdf-120-Gene

Genes (19): ALDH1B1 ASAP1 USP11 HOXB4 HNRNPM CAP2 DOCK8 OPA1 ANKS1B CTNNA2 ZNF318 TOP1MT MCM7 ODAD2 PTPRF RCN1 TEX264 ZNF286A MIA2
Column: ao4c04712_si_001.pdf-121-Gene

Genes (22): HNRNPK VCP DENND4C RAB10 TAOK3 MYO5C CACNA1C UNK ACO1 CPE N4BP1 GRM7 VPS28 GPI FLACC1 PUM2 KIF5B C1orf167 COL16A1 APC ENOPH1 SLC25A5
Column: ao4c04712_si_001.pdf-122-Gene

Genes (18): NRAS TRIO NEDD4L IPO8 SEC23A CNKSR2 SDHA CYB5B ABCA12 CRK CTNND1 ADGB MEAK7 SDCCAG8 HDHD5 SCP2 TANC1 NDUFV1
Column: ao4c04712_si_001.pdf-123-Gene

Genes (14): TJP2 PCDH15 RPS5 CHCHD3 UBA52 AK1 PHF6 NLGN2 CCDC27 ATP6V1A DNAJC7 DDX3X EIF2S2 MGAT4B
Column: ao4c04712_si_001.pdf-124-Gene

Genes (23): GPD2 ANXA5 SPAST ERBB4 ZNF865 XPO7 GET3 PPP2CB CPSF2 PRDX3 GSE1 GSS EIF2A BNIP5 SAR1A AAK1 ZNF600 SRR PPP2CA ITSN1 ABCA7 DLGAP4 CFAP44
Column: ao4c04712_si_001.pdf-126-Gene

Genes (26): ZNF585B MKI67 CFTR UNC79 UBN2 USP47 DNM3 MYL2 SH3GL1 RTN1 RGPD1 SETSIP TM9SF3 POTEF USF3 SAP30BP NOLC1 RPL8 MGAM RPS9 CRABP2 NSDHL MAPT UBA2 ECHS1 KRT2
Column: ao4c04712_si_001.pdf-127-Gene

Genes (16): HEG1 FN3K SLC25A24 CCHCR1 MYO18A ZNF791 PLCH1 TARDBP H2AC12 DCXR CNTN1 CHD6 RIC8A NAXE NCOR2 PCNA
Column: ao4c04712_si_001.pdf-128-Gene

Genes (19): LZTS3 SEPTIN8 LRRC37A3 INTS8 AP3S2 NUP54 PPIP5K2 SEPTIN3 ACACA HNRNPA2B1 EEF1G ARL6IP5 NRG2 ATP8A1 FUBP1 FBN1 KCNT2 PHLDB1 BRD8
Column: ao4c04712_si_001.pdf-129-Gene

Genes (18): PSPC1 PGLS TMSB4X COL21A1 HAGH NUDT21 CTSD DDX42 PSMC1 KIF5A RPLP0 PPP2R2A FBL UNC13B BUD31 ERP44 ATXN10 RAD50
Column: ao4c04712_si_001.pdf-130-Gene

Genes (23): KEAP1 ATP10B HOMER3 ENO1 XRRA1 DPYS ARHGEF17 SHMT2 YWHAE MED24 DOCK7 HSP90AA1 TNS3 GTF2A1 ABAT DMAP1 H4C1 PCDHGA11 NME1 ACTB IFT43 MARK2 SUCLG2
Column: ao4c04712_si_001.pdf-131-Gene

Genes (15): CYFIP1 TUBA1B EIF3B EIF4E CCDC18 TBCE EHD1 HSD17B12 ZNF618 PABPC1 SCCPDH RPL37A GNS ANP32D EIF4ENIF1
Column: ao4c04712_si_001.pdf-132-Gene

Genes (22): LRRC34 WDR3 PDIA6 HIP1 DLAT PPP1R13L F11 RGS12 AFF4 SMARCA5 CHN2 AK9 PARP1 PSMD7 PLEC ACAA2 SLC12A2 SPG7 DCTN2 AKT3 KIAA0753 STRN3
Column: ao4c04712_si_001.pdf-133-Gene

Genes (19): MAP4K4 DZIP1L WDR37 ZNF236 GIT1 METTL16 MISP3 DEPDC5 TOP2A CHD9 DNAJA1 TUFM ATP5F1D MDGA2 TGM1 PTPRN2 KCNQ1 PDIA4 SRRT
Column: ao4c04712_si_001.pdf-134-Gene

Genes (17): NUP107 ATP12A CTBP1 MINK1 ANGPTL4 ZNF283 CTNND2 PLOD1 WWC3 OARD1 ADGRA3 SYNE2 ADGRG1 ARHGEF5 SP100 DDOST DYNC2H1
Column: ao4c04712_si_001.pdf-143-Gene

Genes (31): SLC25A6 DPYSL3 CBR1 GPRIN3 AASDHPPT PCYOX1 ZNF98 ABCA1 PDLIM4 COL12A1 CPOX ZNF765 FLNB YBX3 IGF2BP3 ZNF491 USP10 GNAT1 AARS1 GRPEL1 CCDC51 GSPT1 BAZ2B CAPZA1 LRRC8D UBXN7 CEP41 ELL2 CCDC30 ZNF532 TTC23
Column: ao4c04712_si_001.pdf-144-Gene

Genes (22): NCSTN ATP2B4 GNB1 GTF2F1 SEC31B EED ENO3 SYNJ2 PPP4R3B PPP4R3A DOCK2 UQCRFS1 TBC1D9B DCX ARF4 ERC1 GOLGA3 ZBTB38 SEPTIN11 KIFC3 PITPNB GDAP1
Column: ao4c04712_si_001.pdf-145-Gene

Genes (22): MYG1 SPIN1 EPHX1 ELAVL1 WASHC4 PDE4B HMGB3 RAB14 VARS1 P4HA1 DCLK2 ZNF619 CADM1 APPL1 MDM2 ITGB1 SPRTN CORO7 PRKAR2B AKT2 WDR49 ZMYM2
Column: ao4c04712_si_001.pdf-146-Gene

Genes (8): ZNF638 ATP5F1C KCNMA1 DIAPH3 MYO9B BRCA1 ATP6V1B1 RGS22
Column: ao4c04712_si_001.pdf-147-Gene

Genes (26): WDR1 PTGES3 EIF2B2 ITGAL MAP6 H1-5 UQCRH SLC25A23 SPTBN2 SMARCAL1 FEM1B RREB1 PLCG2 PCDHGB3 ENO2 RPS8 MYLK ARHGAP29 PDE4A TPP1 KRT77 CA2 STAT1 MACROH2A1 INA TWF2
Column: ao4c04712_si_001.pdf-148-Gene

Genes (25): FXYD5 DNAH11 AZIN1 ELP6 PDXK SIRPB1 DDAH1 RPL4 PHF20L1 RPRD1B N4BP2 SUMO2 DNAH12 HSP90AB1 GLO1 UBR5 MOB4 PLCB4 EIF3C SPACA9 TKFC PSAP CEP128 GOLGB1 KPNA3
Column: ao4c04712_si_001.pdf-149-Gene

Genes (22): RPS6KA3 ZNF785 TAF15 DOT1L NPEPPS KRT74 ZNF233 ZNF568 DOCK9 AMPD2 PRDX5 WWP1 ZFR SMTNL1 SMARCC2 KCTD15 INPP5B CUX1 TUBB NTMT1 PTPRS IGBP1
Column: ao4c04712_si_001.pdf-150-Gene

Genes (23): TXLNB RPL13A CCT2 IARS2 LARS1 DCD LIPG TP53I11 C3 BOD1L1 FBF1 PIDD1 EPB41L3 CFAP43 IRAG2 YWHAB TPD52 ACAT1 PPP1R8 ATXN2L CDK12 LAMA3 PPP4C
Column: ao4c04712_si_001.pdf-151-Gene

Genes (24): FLOT2 DMGDH LASP1 UBE2V2 CFAP119 HSDL2 ATP6V1E1 PDXP CAPN3 CLIP1 SLC25A3 SYDE2 AP1S1 EXOSC1 STK31 AARSD1 MBD5 XPO1 DIP2C CCDC191 PPFIA1 BSG XPOT SLC1A6
Column: ao4c04712_si_001.pdf-152-Gene

Genes (20): ZNF3 KRT15 SRGAP3 SARS2 CEP295 CCDC73 RPS3A PCK2 P4HB NBN SNCA HNRNPCL2 TBC1D31 RANBP1 RPL26 DLG5 OGT ANKRD12 XRCC5 HYOU1
Column: ao4c04712_si_001.pdf-153-Gene

Genes (23): ZGPAT TADA2A ZNF235 ZNF480 PPM1A PPFIA2 NUP188 MSRB1 CCDC154 ZNF778 NEFM CNDP2 TNC DTNBP1 IRGQ ALMS1 MAPRE1 TUBB1 DNAI4 DDX19A CALM1 ATP5IF1 RACGAP1
Column: ao4c04712_si_001.pdf-154-Gene

Genes (18): ARF1 ADD3 ABCC8 TBCD CCDC158 NACA PITPNA TAOK1 ADAM22 VPS18 TTLL6 RAB8A MYH7B EPB41 HADHB SRSF1 POTEI ZFHX4
Column: ao4c04712_si_001.pdf-155-Gene

Genes (22): TGFB1I1 PMS1 CAB39 PSMB4 PCNX2 EEF1A2 STOX2 KRT13 SNX3 NRIP3 SLC25A12 EXPH5 SFXN2 EIF4A1 SPG11 HK1 TMEM94 GSTP1 COPB1 MICAL3 SH3BGRL ATP5ME
Column: ao4c04712_si_001.pdf-164-Gene

Genes (21): JUP TSLIG3B AP2A2 DDB1 PCMTD2 SKIC8 H2BC17 SRPK1 PRKAR2A LONP1 HEATR5A APP PEA15 PSMD12 ETV1 KRT16 BUB1 ACADVL PCDH9 ACAD10 DAB2
Column: ao4c04712_si_001.pdf-165-Gene

Genes (31): FKBP3 H2AC20 CRAMP1 FYCO1 XXYLT1 UBE2D2 KHSRP MAP4 IPO7 PLD1 SKA1 ECH1 VDAC3 TMEM68 PFKFB1 RAP2B NDUFV2 PPP1R14B STAT5A NRCAM MTA2 RANBP9 INTS15 TBC1D4 AKT1 CSNK2A2 LRRC40 GTPBP6 KRT85 RPL27 ARX
Column: ao4c04712_si_001.pdf-166-Gene

Genes (21): SRSF2 LIG1 PCDHGA3 FANCM KPNA2 ZNF730 KIF1B VWA3A DAZAP1 GOT1 PLCB1 NUCLEOLIN FAM184B OSBPL5 ATF6B QKI MAP1A RAB6B PNN ATAD3A SEC23B
Column: ao4c04712_si_001.pdf-167-Gene

Genes (23): MYBPC2 RPS15 RPL27A CPSF1 SSR4 RPL34 SAFB2 SVOP ZNF426 AP2M1 TEP1 SET EHMT2 SFPQ TICRR ACSL3 EEF1D DSTN ARMC8 OTOF PTPRM LOXL3 PRDX4
Column: ao4c04712_si_001.pdf-168-Gene

Genes (23): HSD17B4 LANCL1 ZNF43 ZYX AXIN1 UBQLN1 KPNA4 TMOD2 RAB21 IDH1 ZNF74 PPIP5K1 PTK7 EIF4G2 SEC14L2 PSMB3 STX1A RAD21 APBB1 ZSCAN18 ZNF616 NIPSNAP2 CCAR2
Column: ao4c04712_si_001.pdf-169-Gene

Genes (18): ASPM POLD2 ACCSL POTEE DBN1 FKBP1A SLU7 SMARCA2 TTLL3 CHD1 SCRIB HARS2 CRYBG3 SCFD1 RRBP1 CKB KBTBD11 ZNF860
Column: ao4c04712_si_001.pdf-170-Gene

Genes (20): VPS37A CCZ1B SLC25A13 PABPN1 FMNL2 MLXIPL EXOSC7 FAT4 PFAS DIABLO GOLGA1 YWHAQ NOP56 SEC13 PPP2R1A ITSN2 USP7 RO60 SPIRE1 ZNF462
Column: ao4c04712_si_001.pdf-171-Gene

Genes (25): CCT6A TBCCD1 CSPP1 TRPS1 SERBP1 STXBP5 USP28 SENP6 KARS1 YLPM1 STK39 BPNT1 TCEA2 VPS26A LUZP1 LRRC4B DACH2 KDM3B EPS15L1 AP1G2 PYCARD MYO9A MPDZ DNAI3 ABCA5
Column: ao4c04712_si_001.pdf-172-Gene

Genes (12): ANAPC1 BTF3L4 ACSBG2 ABRAXAS1 BCOR CLTCL1 ACTBL2 ARPC2 AHCYL2 CCDC40 CCDC8 CPT2
Column: ao4c04712_si_001.pdf-173-Gene_Symbol

Genes (26): LCP1 CPT2 LRRC37B HMGCS1 TNIP1 TACC2 MSH2 CTBP2 ABCA8 H1-4 FADS1 CPNE1 GABRA6 PABPC4 CLU OGA MTMR10 RPL35A GOPC POLRMT ZNF302 YWHAH TCF25 ABRAXAS1 TTC7B EIF5A2
Column: ao4c04712_si_001.pdf-298-Gene_Symbol

Paper: PMC11360045
